Source: Rummagene, which extracts columns of genes from supplementary tables. Genes are given as human symbols even where the study used another organism, and not in the table's order.

Genes (631): PLAU IL13RA2 PLXNA1 INHBE TOR1B SCARB2 NCSTN EFNA5 SERPIND1 H1-2 LTBR VTN CDHR2 CTSD TSPAN15 SERPINA4 LIPJ GC P3H4 STT3A LTBP2 MUC5B QSOX1 NEU1 AFM PTPRH SERPINI1 A2M ERBB2 HSPA13 TNFRSF21 IL7R FLNA ASPH RTN4R BMP4 TOR1AIP2 SORT1 P3H1 SERPINA3 MAN2A2 SLC39A6 TMEM87A CEP128 GPC1 TIMP1 CLN5 THBD MGAT5 FREM2 SERPINA10 ANO1 MRC2 ACO1 LIF ADAM15 SLC3A2 ERAP2 FGFR1 CSF1 CACHD1 ADAM9 CD7 TSPAN8 HFM1 IGFBP3 CHST12 MERTK BRD4 MEGF6 CD47 CGA LAMA5 ATP1B3 IGF2R FBN3 PLBD2 TMED9 KIRREL1 PKM POFUT2 OLFML3 GNPTG PROC IL6ST RAET1L INSR C1RL TFPI CELSR3 MEP1A TTC17 FKBP7 RBBP7 C6 EFNA4 EGFR TSPAN9 TMEM106B FLRT2 EFNA3 B3GNT2 PTTG1IP DKK1 MAN1A1 GLTPD2 KNG1 DCN MYORG APMAP TGFB2 APOH CES1 ANGPTL4 LTBP4 LYVE1 LOXL4 NRCAM EFHD2 LRP10 TYRO3 NRXN2 SLC6A14 POGLUT1 RXYLT1 HGSNAT HEXA COL6A2 HSPD1 LAMC1 NXPE3 JAG1 CHST15 ARSK SORL1 STC2 SERPINB1 LRP1 GUSB NRP2 FCGRT PPIC PLAT ERBB3 DSG1 MILR1 SIRPA ART4 CRLF1 PLXNA3 NOMO2 MUC16 FGFR2 CSF2 GOLM2 TFRC CDH5 LRP8 ERO1A BCHE PPIA LCN2 PCDH7 SSR2 CTSA SEL1L SLC39A10 COL6A1 AGRN PPT1 FAT1 GINM1 CLIC1 IL13RA1 PCSK5 FAM20C ADAMTS15 CD58 MBTPS1 NECTIN1 GCNT3 GNS MSLN TXNDC16 NPC1 TOR1AIP1 AFP PPM1L MFAP4 MAN2B1 CALU MICA C1R NRP1 FGG LOX PDGFRL LUM PPT2 GLT8D1 COCH GLCE PTGDS MEGF8 GLB1 FBN2 ATF6B ROR1 PLXNA2 LRP5 APLP2 DCBLD2 PPIB C4BPB MUC5AC COL14A1 ESAM CELSR2 IFNAR2 TMEM87B ST3GAL5 CHST14 NCR3LG1 NUP210 TWSG1 LAMA3 AREG VNN1 LPO IGFBPL1 CHST11 CDH6 RNF128 C4BPA SEMA4G NEO1 AHSG SMOC1 PLXNB2 TAF15 AMIGO2 TTYH3 SEMA3F FUCA1 GLA P2RX4 PIGR ARSB PIP IL17RB ECM1 ASAH1 CDH2 HSP90AB1 CELSR1 A4GNT FRAS1 PVR CD151 B4GALT3 CD44 RCN1 NTM SLC7A1 SMPDL3A ANGPTL3 MGAT4B SEMA4B ITGAV ITM2B MASP1 PCSK9 LSAMP APOB CD74 BCAM ICAM1 VCAN CCDC126 SIL1 MAN2B2 ECE1 SERPINH1 SULF2 QSOX2 MDH1 ABCA1 RNASE1 VSIG10L BGN SCARB1 ATP6AP1 GFRA1 COL5A2 ENPP1 ST14 ATF6 PTX3 SERPING1 UGT1A6 SEMA4C PON1 PCYOX1 CENPF CD276 FAM234A SERPINF1 LFNG QPCT DSG2 F11 KIAA0319 TSPAN3 CTSB MICB RYK EFNB1 GPNMB SERPINA6 MPZL1 CRTAP HSP90B1 PLXND1 PLXNB1 LRP4 LOXL2 EML4 HSPG2 HS2ST1 SLC39A14 LAMB2 F7 PLOD2 F2 ST3GAL1 PLA2R1 PROCR FKBP10 SEMA7A SELENOP EFNA2 CANT1 TPP1 LRP12 ANGPT1 MOXD1 MAN2A1 CP PTPRF C2 AMBP SERPINE1 TNC PLD5 HYOU1 ADAM10 ITIH2 COL3A1 RNF149 GOLM1 ICOSLG HS6ST2 CD63 NMB PSG8 ADAMTSL4 CTBS GBA1 TSPAN13 ADAMTS12 CADM4 PTK7 ENPP2 CTSH ST3GAL2 PTPRN2 POGLUT2 CA12 ADAM17 CD46 HEG1 LAMB1 PFN1 CPVL COL6A3 ENTPD5 PRSS23 HS3ST1 B3GALNT1 HPN BTD FGB ICAM2 POFUT1 BMP6 DAG1 EXT1 CFH NPTN FBLN7 TINAGL1 C3 EPHB2 LAT APP CTSO HS3ST2 IGSF3 OGFOD3 CD55 LIPA ITGB1 EPHA2 FSTL1 SEMA4D LNPEP TOR1A DGCR2 CDH17 ITGA6 FSTL3 LAMP2 ITGA2 GGH ITGB5 CRIM1 DKK3 EFEMP2 GALNT5 GAPDH TKT ITGA3 OS9 DPP4 OSMR SERPINA5 TPBG LMBRD1 RFNG SYPL1 LRG1 NAGPA ACP2 ANPEP FUCA2 MMP23B ZPBP2 GRN CTSZ BTN2A1 TOR4A IL17RA ERAP1 FBLN1 TF EEF1A1 SERPINB7 BMP1 SIAE ITGA5 HPX THSD7A PCDHGC3 PTPRM SERPINB2 GPC3 CEMIP DPP7 HMGB1 F5 PLAUR CTSF CFI DNASE2 PECAM1 BPIFB1 CD36 THBS2 SCUBE1 PTPRK EXT2 LTBP3 CHST3 ROBO1 GALNT11 CEACAM6 PROM1 APLP1 AGT TNFRSF1A PODXL2 CEMIP2 GAA ST6GALNAC6 CPD FGFRL1 SEZ6L2 PBXIP1 LRPAP1 LRP11 ORM1 SELL CDH12 MANBA BMP8A PLTP TFPI2 PSAP ORM2 ASGR2 CTSL THBS1 TRPC7 SGSH SERPINA1 SLC43A3 LGALS3BP LTBP1 RELN ADAMTS19 VASN CD109 HP COPB1 SLC2A1 BAMBI FGFR4 CRELD2 ADGRG6 JCHAIN TMPO MST1 STT3B GDF11 VCAM1 GLB1L SUMF1 DCBLD1 FCGBP GDF15 PTPRG STAU1 PCDHB6 DSC2 LGMN MCAM MFGE8 CPE NOP56 TNFRSF11A AXL INHBB NAGLU TMEM132A MYRF FBN1 LAMP1 EMC1 GXYLT1 PTGFRN SERPINE2 GLG1 F3 L1CAM CLDND1 CREG1 PTPRJ FKBP9 CLMP HSPA8 PLOD1 CEACAM1 MET A4GALT ADAMTS7 ANGPTL2 CER1 AZGP1 KLB LDLR CD33 GCNT2 IL1R2 FN1 FRRS1 CTSV BSG PLOD3 CPN2 ST3GAL4 FGFR3 LARGE2 MINPP1 PRNP EFNA1 RNASET2 SGCE THBS4 MIA3 GALNS SLC12A7 BOC PPIAL4G FGA CPQ BPIFB2 SLC22A3 ATP1B1 BOLA2 BMP2 KLK11 PLD3 THSD4 FLNC MDGA1 TGFB1 NT5E CTSC BPNT2 GGTLC2 TNFRSF11B SEMA3C VEGFC ST8SIA4 C1S ITGA1 TM9SF3 COLGALT1 PON2 RARRES1 CDHR5
Column: oncotarget-07-22031-s004.xlsx-GPs-gene_symbol
Caption: The details of the protein identifications are described in **Supplemental Table S3**

Genes (292): TRIM47 HK1 PTGR1 PARP4 RECQL PSME1 TMEM263 GCNT3 UBA52 PPM1B IARS1 CLTC CMAS B3GNT3 AVL9 CBR3 EML4 RENBP HPRT1 MET MOSPD2 AKR1C1 UBE2Z MMP2 ARMC5 NCK1 PCYOX1 IRS1 PSMC4 HSP90B1 NUDT19 LGALS4 CST3 FAM91A1 FCGBP ICOSLG C2orf69 LBP QPCT PHKB CDK4 G6PD LAMB3 CLIC4 CHST15 PSMB10 EEF1A2 COL6A2 AP2A1 CPPED1 PRKAR2B FAM20A GDA HEBP1 GIGYF2 SRPX HPGD ALDOA SDSL ACTN4 OXSR1 TSKU ASH2L RING1 CAPZA2 RNF213 FLNA GBE1 MSRA TIMM9 TKT AKR1C3 ABR WDR70 MED29 NAGK USP5 SELL LRRFIP1 MEMO1 NDUFV3 C7 DARS1 PGK2 CDH17 CRYL1 WDR11 STRBP CXCL3 ALDH2 IFI16 HADH CSE1L FERMT3 NUP153 LMNA TNPO3 CCDC9 PDE12 PPP3CB NSF SRM MMP7 PPFIBP1 RPIA VNN1 XRCC4 PRKAB2 CRAT ECH1 DIAPH1 CPOX GASK1B ENO2 ADISSP S100A6 ADAR HPCAL1 TACC3 PGD NUP133 MYH11 COLGALT1 CERT1 IL4I1 LCP1 SPP1 WWP1 PPM1F PPM1H PTGDS LOXL1 SH3GLB1 ARIH2 COPG2 ME1 NAPG ANXA10 IFI35 ERAP2 EEF1G CCDC50 VWA5A S100A4 IMPA1 SERPINB7 PDLIM7 ZG16B IL1A ST3GAL1 UBE2E1 LUM PKM NELFA ADH1A ABCE1 OPA1 THBS2 VCAN SULT1A4 MCEE RPA2 HTATIP2 C4BPA NCOR1 MGAT5 PSMB9 SULT1A3 ADH1C AMPD3 SPECC1L TALDO1 UBC GNE XPO1 PPP2R2A TES KIF13A UCHL1 SGCE UBE2E2 PBDC1 VCP CNTNAP3B CAND1 UBFD1 CTSS PYGM COL6A3 SDCBP RUBCN P4HA1 PSMG2 PDIA2 LGALS3 U2AF2 GNPTAB TRIM21 MGLL FKBP9 UGDH SYPL1 ALDH1A1 NDRG1 WDR44 HSPA1B SRGN EHD3 PRPS1 STXBP1 THYN1 APOA4 APIP PPWD1 FLNB SORT1 UBB TXNRD1 MAPRE3 C1QTNF1 CWC15 CBR1 STAMBP VAT1 B3GALT5 CAV1 PYGB SERPINH1 CRABP2 EIF4A2 CNTNAP3 CASP6 AGR3 GALNT5 DPYSL3 GANAB NT5C3A VWA1 OSBP AGR2 AKR1C4 CASK PLEC FLII CAPN2 UBE2E3 COL17A1 TGM4 HSPA1A PLS1 AHCYL2 RAP1GDS1 FAT1 BRD4 ABHD14B CFH ARFGAP1 NAP1L1 PLBD1 MVP BGN HUWE1 GPI CSNK1A1L RNASET2 SERPINE2 PPL RBM27 GNAL LRP1 ADAM15 VAPA PLS3 NRCAM RPLP1 NIPSNAP3B MDFIC GPC1 SVIL RPS27A MSTO1 FUT8 CASTOR2 FN1 NUSAP1 LCN2 ARPC5 C1S THOC6 SCIN BLVRB THSD4
Column: oncotarget-07-22031-s003.xlsx-Sheet1-Gene_Symbol
Caption: cell lines. Three main clusters can be observed with increased, decreased or unchanged proteins (**Supplemental Table S2**)

Genes (388): ATF2 FSTL4 PGRMC2 CASP14 NRDC ITGB1 LAMA5 HMGN5 VIT PRTG PSAP MUC1 CNTNAP4 TOR1B PLCB4 ECE1 DDX6 PXDN LIPH CXADR LDHA BMP1 MAPK13 PTPRM SLC39A6 ITFG1 CPM S100P PRDX1 PCSK9 TWSG1 COL7A1 C6orf132 LOXL4 MPZL1 PLXNB2 CHST11 WARS1 TXN TXLNG CTH LAGE3 COL5A1 TDP1 GCNT2 PTPRF TPD52 PCDH7 ZNF830 ARSA PRCP MATN2 HK2 MGAT2 FAM3C SNTB1 GLUD1 MRC2 KYNU RECK TPP2 PCDHGB1 PODXL2 PGM1 TBC1D30 MANEA PTPRS NPTX1 NPM3 OLFM1 PLEKHA5 PRPS2 FKBP4 B4GALT2 PRPF31 MAN2A1 LGMN SERPINI1 EIF1AY RRM1 NME1-NME2 BACC1 TGFBR3 PSMA2 CD14 IQGAP1 MCAM ANXA2 MAT2B KPNA2 FMNL3 TAX1BP3 NPTXR LZTFL1 SERPINB5 PCDHGB2 SNX6 PLOD1 SPECC1 SLC39A12 LMAN1 SEMA3B SMS PFKP NUMA1 UCHL3 TLL1 XPO7 LOX EXOSC4 CTBS CXCL12 LAMC1 XPOT CDH6 SVEP1 CIAPIN1 NFATC2 SH3BP1 CLMP TFRC CPED1 GPX3 SLC39A10 NCOA7 MYH9 PTPRK SGSH COTL1 ST3GAL4 LANCL1 PSG4 PTS EML2 MPHOSPH10 FBXO22 WDR5 FAM114A1 WDR26 CDCP1 A1CF TIMP3 ECPAS PTK7 GRIA3 PRSS23 PYGL PPP2CA GRN YJU2 ROBO1 MOCOS ACTN1 ENPP1 EXTL2 LDHB SDF4 NAGLU C1QTNF6 PAFAH1B2 RNF25 COL4A5 PPA1 LAMB1 STAT1 STC1 PCDHB5 L1CAM GALNT3 GEMIN5 PLXND1 ERBB2 KIF23 ITGB5 SAP18 ATRN BSG DNPEP FSTL3 KIFBP LRP6 CPS1 CRACD POMGNT1 GALNT6 GLA PKP3 RAE1 BRIX1 CELSR2 RPL32 ANXA3 FANCC AGO3 OXCT1 FKBP10 VCL SPAG7 SEMA4D OGFR DCN VLDLR MIB1 NCR3LG1 SYNCRIP ANTXR1 HYAL1 AGL LIPA MMP13 PCDHGB5 USP47 WDR33 ECM1 EIF1AX ACTN2 CA9 NAA15 RPL17 TCOF1 IGSF8 GNS PSG7 ADAMTS5 TRIM29 COL4A1 SLIT2 YBX3 CCDC80 SKIC2 EXOSC7 TFG FSTL5 SSH3 CCN1 ULBP2 ADD3 GOLM1 FBN1 ADK PROS1 PLCG1 ADA HS3ST1 MVB12B GGH ARSK MANBA ERBB4 GDPGP1 PGK1 LTA4H BASP1 ITGA3 DDAH1 SIAE PPT1 SCAF4 XYLT2 MB IGFBP6 RPS9 GTF3C4 ITSN2 TIMP2 ARPC1A CD2BP2 IGSF3 HDAC2 PTPRG MRGBP TARS1 BZW1 CAPZA1 NRP2 FBP1 COPS7A FGFBP1 ADAMTS1 GALNT7 OLR1 IGFBP7 LIPC TMEM106B RPS15 NNMT PPT2 TIMP1 SPOCK1 PGAM1 PARP1 DSG2 NENF MAP1B FSTL1 NECAP2 IL1RAP NAA25 CDK2 UNG FERMT2 AAR2 SEZ6L2 ADGRG6 MGAT5B DSC2 LSM14A LXN KPNB1 NME1 SEMA3C PAK1IP1 COL4A2 CD109 GPRC5A CSRP1 GFM2 FAM20B PTPN12 NTN4 DCTPP1 COL12A1 CRELD1 PSG1 HSPA13 EHMT2 NELFE NPEPPS ITGAE ITGAV C9 DHPS PTX3 VPS29 VPS35 SLC38A5 CHST3 GALNT2 HSPA4L AKR1A1 EPHA2 FUCA2 OSMR RAD23A CDH13 SULT1A1 GYS1 QSOX1 RBM26 MYO1C PAM ACSF2 DAG1 SCARB1 XYLT1 CBL PPP2CB TRABD2A MAN1B1 B4GALT1 MYL6 MAN1A2 EDIL3 CMBL PITPNM1 SMPDL3A CD44 TTC13 PLOD2 LOXL2 GINS3 GUSB SET NUDC CRYZL1 TXNDC16 DPP7 BAG3 UBR4 HTRA1 SNX18 ALPP MICA EFEMP1 CYCS ALPI EGFR SLC3A2
Column: oncotarget-07-22031-s003.xlsx-Sheet2-Gene_Symbol
Caption: cell lines. Three main clusters can be observed with increased, decreased or unchanged proteins (**Supplemental Table S2**)

Genes (453): BOLA2 ST6GALNAC6 PC CSTF2T HDLBP VTN UBR5 ASRGL1 ATP1B1 PSPH PKLR TUBA4A SF3B2 MCCC2 SERPINA4 RBMXL1 SERPIND1 SP100 PRDX3 ABHD13 SERPING1 CXCR4 NAF1 PDZK1 PCDHB7 FREM2 OSBPL8 TUBA1B TUBA1C HIP1R EBI3 APOA2 YLPM1 KLB PLXNB1 CD63 GALC FGL1 PROM1 MARCKSL1 GLUD2 ST14 TPR CEMIP2 C9orf78 SPINT1 C6 CCAR2 HABP2 ACTA1 EIF4EBP1 AMBP COA6 PRR12 ENPP4 EED ENPP2 SCP2 ITIH1 SERPINF2 NRXN3 NDRG2 MTTP GLTPD2 WIPF2 APRT CCT4 BPNT1 ARHGAP18 ZNF207 DRG2 AATF KHSRP HAAO GPALPP1 TNFSF15 GGA1 OCLN SLC44A2 PQBP1 PAH CNOT9 RBPMS2 CGN GATAD2A MCM3 FARP1 PRRC2A TRIR SPIN3 DNAJB9 C4A LRG1 PRRC2C PGC PCDHB9 PSIP1 EIF4G3 MASP1 NFXL1 MPLKIP CDC73 PLIN2 MYORG NEU1 PCDHB8 RAP2B TUBA3C CRLF1 NEDD8 SLC2A3 MCM4 SF3A2 SUMO1 EMG1 FABP1 KIF21A PHAX CTNND1 ATXN2L PLEKHA7 HOMER3 CALD1 DSP TUBAL3 DDX46 SACK1G FLRT2 RPS24 CORO1B UBXN4 TNRC6B MTHFS F2 SEPHS2 HSPB1 ENG WBP11 IGF2 DNPH1 MGAT1 PLD3 BST2 RBM22 DCDC2 TJP2 MAP4K4 HS3ST3A1 ACTG1 ZCCHC3 SNRPN TUBA3D PTPN6 PPFIA1 PRP4K COL14A1 CTSC ACTBL2 DDAH2 RALY INSL4 PUF60 SUN3 PKP4 SEMA4G C1orf116 SLC7A6 ABAT CHEK2 THRAP3 DECR1 IGF2BP3 WDR36 BCAM PGGHG COL5A2 PPP2R5C THBS1 DBR1 ZW10 PDGFD NAGPA C8G RBBP6 SERPINA6 PPIL2 INCENP IGF2BP2 RPS2 RELN LUC7L2 DDX5 TJP3 SLC2A14 TRIM24 RBPMS H1-0 CLSTN3 TCERG1 APOL2 BCR HAUS4 SORBS1 CBS AHSG SPON2 SERBP1 DKK3 SHTN1 CCNT2 MNAT1 SRSF10 LYZ BOLA2B ARID3A SERPINA1 TRIP10 MAD1L1 FCGRT CDHR5 DNASE1 HSPE1 TBC1D23 CDK5RAP3 TRIM28 SNRPB DCP1A PROC PZP LSR C3 CX3CL1 HDGFL3 RAB6A SMC1A COCH TUBA1A CREBBP GC CPN1 BRD2 IRF2BP2 PCCA RBM4 MST1 ASGR2 PSPC1 DPP3 XYLB RCC1L APOE C4B NUFIP2 GAMT APOA1 ENAH GPC3 IGFALS ISYNA1 ADGRL2 PNKP LGALS9C PRSS8 ARHGEF16 SCAF8 PRAP1 UBAP2L PHF3 MOXD1 RAD21L1 SFPQ VIL1 ITIH2 FURIN HNRNPUL1 SH3BGRL2 GGPS1 PRPF8 RAD50 LTBP2 CAT EP300 HS3ST3B1 IRGQ NCAPH ACTB BCAR1 LPP CDH5 TPST1 SRSF9 CLIC3 PCDHB4 CACNG6 SLTM CHMP4B SNX2 CFB CHD8 GLUL TTR SARNP ANK3 TSLIG3B CNN2 TOM1 PGPEP1 APOC2 THBS4 CRKL EIF4B SORBS2 SERPINF1 OLFML3 EPCAM MAP2 ENPP7 PRPF4 HMGCS1 INHBE ZNF787 AGT F10 A2M KNG1 LMNB2 GKN1 MRPL39 TCAF1 TSC22D1 PRG4 EIF4A3 MAN2B1 PLTP NID1 GCA SLC12A2 FGFR3 LAD1 RRAGC CPQ SRRT FGA PARD3 PCDHB11 ANGPTL3 GIPC2 FGG PDGFRL NCOR2 SDC1 C2 PRKAR1B PCDHB10 ST6GAL1 RBMX C8B RANBP3 CPD SERPINA10 CRELD2 RPS18 C5 TP53I3 UBA2 NT5E CNN3 SUPT6H PCDHB14 EPS8L3 RIOX2 F7 SNRPD3 DBN1 POLR2A LEMD2 SDF2 GAK KHDRBS1 CPE TMPO IGF2BP1 BCLAF1 MAN1A1 APOB MATR3 SERPINA5 HNRNPC ZC3H4 SEMA6B PDGFC HPX RBM15B GTF2F2 SF1 UNC119B PLIN3 LGALS9B HNRNPM FUS CDH1 POGZ UBA5 GMDS INPP1 PCDHB13 PSMC3 CNTN1 SLC25A6 BCL9L TRA2B BCAT1 GRSF1 GID8 FAP NID2 MCM2 FGFBP3 CTTN TRMT6 ABRAXAS2 PCDHB2 RPLP0 ELAVL1 APOH PLIN4 COL9A2 HADHA PDE1A ACTC1 HS6ST2 F5 FGFR4 AFDN SLC25A5 NES FRAS1 XRCC5 CXCL16 FRMPD1 LRWD1 DCTN1 UTRN SORD UBA7 AGFG1 LRPPRC ACIN1 PCDHB3 ACSS3 DBNL NCK2 HSPD1
Column: oncotarget-07-22031-s003.xlsx-Sheet3-Gene_Symbol
Caption: cell lines. Three main clusters can be observed with increased, decreased or unchanged proteins (**Supplemental Table S2**)

Paper: PMC5008342
